Paper: PMC8744330 (part 2 of 3)
Source: Rummagene, which extracts columns of genes from supplementary tables. Genes are given as human symbols even where the study used another organism, and not in the table's order.

Column: 13024_2021_507_MOESM2_ESM.xlsx-Table_S9-Unnamed_1
Genes (1356): A4GALT, ABCC4, ABCC9, ABHD15, ABHD4, ABI3, ACAN, ACER2, ACKR1, ACKR3, ACTA1, ACTB, ACTC1, ACTG2, ACVR1, ADAM28, ADAMTS1, ADAMTS4, ADAP2, ADCY7, ADGRD1, ADGRG1, ADH1B, ADM, ADORA3, ADPGK, ADPRH, AEBP1, AFAP1L1, AGTRAP, AHCYL1, AIF1, AKAP13, ALDH1L1, ALOX5, ALOX5AP, ANAPC16, ANGPT2, ANKRD37, ANKS1A, ANLN, ANO2, ANO6, ANXA1, ANXA2, AOAH, APBB1IP, APLNR, APOBEC3C, APOBEC3G, APOC1, APOC2, APOE, APOL1, APOL2, APOL3, APOL4, APOLD1, AQP1, ARAP3, ARC, AREG, ARF6, ARHGAP11A, ARHGAP11B, ARHGAP18, ARHGAP25, ARHGAP27, ARHGAP29, ARHGAP30, ARHGAP4, ARHGAP45, ARHGAP9, ARHGDIB, ARHGEF15, ARID3A, ARID5A, ARID5B, ARL5B, ARPC1B, ARPC2, ARRDC4, ARSG, ASAP3, ASF1B, ASPH, ASPM, ASXL1, ATAD2, ATAD5, ATF3, ATF5, ATG4A, ATOH8, ATP10A, ATP6V0E1, ATP8B4, ATRAID, AURKA, AURKB, AXL, B2M, B3GNT5, B4GALT1, BATF2, BAX, BCL2L13, BCL6, BGN, BHLHE40, BIN2, BIRC3, BIRC5, BLM, BLMH, BLNK, BMF, BMP2, BOC, BRCA1, BRCA2, BRI3, BSG, BST2, BTG1, BTG2, BTG3, BTK, BTN3A3, BTNL9, BUB1, BUB1B, C10orf105, C11orf96, C12orf75, C1QA, C1QB, C1QC, C1QTNF1, C1R, C1RL, C1S, C1orf162, C2, C2CD4B, C3, C3AR1, C4A, C4B, C4orf46, C5AR1, C7, CA4, CALHM5, CALML4, CAPG, CAPN2, CARD10, CARD11, CARD6, CARD9, CASP1, CASP4, CASP6, CASP7, CASP8, CAVIN2, CCDC18, CCDC69, CCDC88B, CCDC9, CCL11, CCL2, CCN1, CCN2, CCNA2, CCNB1, CCNB2, CCNF, CCNL1, CCNT1, CCR1, CD14, CD163, CD300A, CD34, CD37, CD4, CD44, CD53, CD58, CD63, CD68, CD74, CD81, CD84, CD86, CD99, CDA, CDC14A, CDC20, CDC42SE1, CDC6, CDCA3, CDCA4, CDCA5, CDCA7, CDCA8, CDH23, CDK1, CDK2, CDKN1A, CDT1, CEBPA, CEBPB, CEBPD, CEMIP, CEMIP2, CENPE, CENPF, CENPH, CENPL, CENPU, CENPW, CEP152, CEP55, CFAP90, CFB, CFH, CFI, CH25H, CHAF1A, CHAF1B, CHEK1, CHEK2, CHI3L1, CHI3L2, CHMP1B, CHST3, CHSY1, CIITA, CIP2A, CITED2, CKAP2, CKM, CKS1B, CKS2, CLDN5, CLEC14A, CLEC2B, CLEC3B, CLEC7A, CLIC1, CLIC2, CMKLR1, CMPK2, CMTM3, CMTM6, CMTM7, CNN1, CNN3, CNOT12, CNPY3, COBLL1, COL1A2, COL27A1, COL8A1, COL8A2, COLEC12, COLGALT1, COQ2, COQ8B, COTL1, CP, CPED1, CPM, CPT1A, CPVL, CREM, CRISPLD1, CRISPLD2, CSF1, CSF1R, CSF2RA, CSF3, CSF3R, CSRNP1, CSRP2, CTH, CTNNAL1, CTSB, CTSC, CTSL, CTSS, CTSZ, CWC25, CX3CR1, CXCL1, CXCL16, CXCL2, CXCL8, CXCR4, CYB5B, CYBA, CYBB, CYBC1, CYFIP1, CYSLTR2, CYTH3, CYTH4, DAB2, DAP3, DCUN1D3, DDAH2, DDB2, DDIT3, DDR1, DDX19A, DDX21, DDX3X, DEDD, DEF6, DEGS2, DENND1C, DENND3, DES, DHRSX, DHX58, DIAPH3, DISP1, DLL1, DLL4, DMD, DNAAF5, DNAJB5, DOCK11, DOCK2, DOCK6, DOCK8, DOK1, DOK3, DPP3, DSC2, DSE, DSN1, DSP, DTNA, DTX2, DTYMK, DUSP1, DUSP16, DUSP5, DUSP6, DYNLT1, DYRK3, E2F1, ECE1, ECI2, ECM1, ECT2, EDEM2, EDN1, EDN3, EDNRA, EEF1AKMT3, EFNB1, EGR1, EGR2, EGR3, EIF2S3, EIF3M, EIF4A1, EIF4A3, EIF4EBP1, ELF4, ELK3, ELL, ELL2, ELOVL7, EMCN, EMILIN1, EMILIN2, EML3, EMP1, EMP3, ENG, ENTPD1, EOGT, EOLA2, EPHB4, EPOR, EPS8, ERF, ERG, ESPL1, ESYT2, ETS1, ETS2, ETV3, EVA1B, EVA1C, EVI2B, EXT1, EZH2, F11R, F13A1, F2R, F2RL3, F3, FADS3, FAM107A, FAM110D, FAM20C, FAM229A, FANCA, FANCD2, FANCG, FANCI, FBLN5, FCER1G, FCGBP, FCGR1A, FCGR2A, FCGR3A, FCGRT, FDFT1, FEN1, FERMT3, FES, FGD2, FGD3, FGD5, FGFR1, FGL2, FHOD1, FILIP1L, FIRRM, FKBP5, FLNA, FLT3LG, FMNL3, FN1, FNDC3B, FOLR2, FOS, FOSB, FOSL1, FOSL2, FOXC1, FOXF2, FOXM1, FOXQ1, FPR1, FRMD8, FRZB, FSTL3, FURIN, FXYD5, FYB1, FYN, FZD4, GAB3, GADD45A, GADD45B, GADD45G, GAL3ST4, GALK1, GALM, GALNT2, GASK1A, GBGT1, GCH1, GEM, GFAP, GGT5, GIMAP4, GIMAP8, GINS2, GIPC3, GJA4, GJA5, GK, GLA, GLB1, GLIPR1, GLIS3, GLRX, GMFG, GMIP, GMNN, GMPR, GNA14, GNAI3, GNB2, GNB4, GNLY, GPCPD1, GPNMB, GPR183, GPR3, GPR34, GPR4, GPR85, GPRC5A, GPSM3, GPX1, GPX7, GRAMD1A, GRN, GTPBP2, GTSE1, GYG2, GYPC, GZF1, H1-2, H2AX, H2BC21, H2BC5, H3-3B, HACD4, HAMP, HAPLN3, HAVCR2, HBA2, HBB, HBEGF, HCK, HCLS1, HDAC7, HEBP2, HEG1, HELB, HELLS, HELZ2, HES1, HES4, HEXB, HIC1, HIF1A, HJURP, HK2, HLX, HMGN2, HMOX1, HOPX, HSCB, HSD3B7, HSPB8, HYAL2, ICAM1, ID1, ID3, ID4, IER2, IER3, IER5, IER5L, IFI16, IFI27, IFI30, IFI44L, IFIT1, IFIT2, IFIT3, IFITM1, IFNGR1, IFNGR2, IGF2BP2, IGFBP2, IGFBP4, IGFBP7, IGFLR1, IGSF6, IKBIP, IKBKB, IKBKE, IKZF1, IL10RA, IL10RB, IL13RA1, IL15RA, IL16, IL17RA, IL17RB, IL18, IL18BP, IL18R1, IL1B, IL33R, IL6, IL6R, ILF2, INHBB, INKA1, INPP5D, INTS10, IQGAP3, IRAG1, IRF1, IRF2BPL, IRF5, IRF8, IRF9, IRS2, ISG20, ISG20L2, ISY1, ITGA6, ITGAL, ITGAM, ITGAX, ITGB2, ITGB4, ITM2A, ITPKB, ITPKC, ITPRIP, ITPRIPL2, JAG1, JAK3, JCAD, JOSD1, JUN, JUNB, JUND, KANK1, KANK3, KAT14, KCNE3, KCNJ8, KCNK6, KCNQ1, KCTD12, KCTD20, KDM6B, KIAA0040, KIF11, KIF15, KIF18B, KIF20A, KIF20B, KIF23, KIF24, KIF2C, KIFC1, KLF10, KLF11, KLF2, KLF4, KLF6, KLHL15, KNL1, KNTC1, LACTB, LAIR1, LAMA3, LAMA5, LAPTM5, LAT2, LCP1, LCP2, LDLR, LETM2, LGALS3, LGALS9, LHFPL2, LILRB1, LILRB4, LIMK2, LIPG, LMNA, LMNB1, LMNB2, LONRF1, LOX, LOXL3, LPAR2, LPAR5, LPAR6, LPCAT2, LPIN3, LPL, LPXN, LRP8, LRRC32, LRRC42, LRRK1, LSP1, LSR, LST1, LTBP1, LTBR, LY75, LY86, LYL1, LYVE1, MAD2L1, MAF, MAFB, MAFF, MAML2, MAN2B1, MAOB, MAP2K3, MAP3K14, MAP3K20, MAP3K6, MAP3K8, MAP4K1, MAPK1IP1L, MAPKAPK2, MASTL, MAT2A, MB, MCL1, MCM2, MCM3, MCM4, MCM5, MCM6, MEGF6, MELK, MEX3A, MFHAS1, MFNG, MGP, MGST1, MGST2, MICALL2, MIDN, MIS18A, MIS18BP1, MKI67, MKNK1, MLKL, MMP14, MMP19, MMP2, MNDA, MOB1A, MOV10, MPEG1, MPZL1, MPZL2, MR1, MRC1, MS4A14, MS4A4A, MS4A6A, MS4A7, MSN, MSR1, MT1A, MT1E, MT1F, MT1G, MT1H, MT1M, MT1X, MT2A, MTHFD1, MTHFD1L, MTHFD2, MVP, MX1, MYADM, MYC, MYCT1, MYD88, MYH7, MYO1F, MYO7A, MYOF, NABP1, NAGA, NAMPT, NAV2, NBEAL2, NCAPD2, NCAPD3, NCAPG, NCAPG2, NCAPH, NCF2, NCF4, NCK2, NCKAP1L, NDC80, NECTIN2, NEDD9, NEK6, NET1, NEXN, NFAM1, NFATC2, NFIL3, NFKB2, NFKBIA, NFKBID, NFKBIE, NFKBIZ, NIBAN1, NID1, NIFK, NINJ1, NLRC5, NLRP3, NNMT, NOCT, NOS3, NOTCH4, NPC2, NR4A1, NR4A2, NR4A3, NRM, NRP1, NRP2, NRROS, NUAK2, NUBP1, NUP205, NUP37, NUP98, NUPR1, NUSAP1, NXN, NXT1, OAS1, OAS2, OAS3, ODC1, OLR1, OMD, ORAI1, OSBPL11, OSCAR, OSGIN1, OTUD1, OTULINL, OXTR, P2RX4, P2RY12, P2RY13, P2RY14, P3H2, PABPC4, PAG1, PALD1, PALM2AKAP2, PAPSS2, PAQR5, PARP10, PARP9, PARVG, PCED1B, PCK1, PCNA, PDE4B, PDGFB, PDLIM1, PDLIM4, PDPN, PECAM1, PER1, PFKFB3, PFN1, PGD, PGGHG, PGM2, PGM5, PHC2, PHF19, PHF21B, PHLDA1, PHLDB2, PI15, PIGA, PIK3AP1, PIK3R3, PIK3R5, PIM1, PIM3, PKMYT1, PKN3, PLAAT4, PLAT, PLAU, PLAUR, PLB1, PLBD1, PLCB2, PLCD1, PLCG2, PLD2, PLD4, PLEK, PLEKHA4, PLEKHG1, PLEKHG2, PLEKHH3, PLEKHM1, PLEKHO2, PLK1, PLK3, PLK4, PLP2, PLPP5, PLTP, PLXDC1, PLXDC2, PLXNB2, PMAIP1, PNP, PNRC1, PODXL, POLA2, POLD1, POLD4, POLE2, POLQ, POLR2A, POLR2H, PPIC, PPP1R13L, PPP1R15A, PPP1R18, PRAM1, PRC1, PRDM1, PRELP, PRICKLE3, PRKX, PRMT2IP, PRMT6, PROCA1, PROS1, PRPF4, PRR11, PRR13, PRSS23, PRXL2C, PSMA3, PSMB8, PSMD6, PSME1, PSME2, PSMG2, PSRC1, PTAFR, PTBP1, PTBP3, PTGDR2, PTGS1, PTGS2, PTP4A1, PTP4A3, PTPN1, PTPN6, PTPRC, PTTG1, PTTG1IP, PXDC1, PYCARD, PYGL, RAB13, RAB20, RAB27A, RAB32, RAB3IL1, RAC2, RACGAP1, RAD18, RAD51AP1, RALGDS, RARG, RASAL3, RASD1, RASGEF1B, RASL11A, RASL12, RASSF1, RB1, RBL1, RBM38, RBM47, RBPMS, RBPMS2, RCN3, RCSD1, REEP4, RELA, RELB, RELL1, RELT, RERGL, RFC3, RFC5, RGL1, RGL3, RGS1, RGS10, RGS16, RGS19, RGS2, RHBDF2, RHOB, RHOC, RHOJ, RILPL2, RIN3, RIPK1, RIPOR3, RNASE6, RNASET2, RND1, RND3, RNF122, RNF135, RNF149, RNF152, RNF19A, RNPEP, ROBO3, ROM1, RPGR, RPL22L1, RPS27L, RPS6KA1, RRAS, RRM1, RRM2, RSAD2, RUBCNL, RUNX1, RUNX2, RUNX3, S100A11, S100A16, S100A4, S100A6, S100A8, S1PR1, S1PR3, SAMSN1, SAP30, SAP30BP, SASH3, SCAMP2, SCARA3, SCARB1, SCARF1, SCIN, SCML1, SDC4, SDE2, SEC13, SEC14L2, SEC61B, SELE, SELL, SELPLG, SEMA3G, SEMA4B, SEPHS2, SERPINA1, SERPINA3, SERPINB1, SERPINB9, SERPINE1, SERPING1, SERTAD1, SERTAD3, SFMBT2, SFXN2, SGO2, SH2B3, SH3BP1, SH3TC1, SHC1, SHCBP1, SHMT1, SHMT2, SIGLEC1, SIGLEC10, SIGLEC8, SIK1, SIPA1, SIRPB2, SLA, SLC10A3, SLC11A1, SLC15A3, SLC16A1, SLC16A3, SLC16A4, SLC17A9, SLC19A2, SLC1A5, SLC25A25, SLC25A37, SLC26A2, SLC27A3, SLC29A3, SLC2A1, SLC2A3, SLC2A4, SLC2A5, SLC30A1, SLC30A10, SLC37A2, SLC39A1, SLC41A1, SLC43A3, SLC46A3, SLC49A3, SLC4A11, SLC50A1, SLC52A3, SLC7A1, SLC7A2, SLC7A5, SLC7A7, SLC8B1, SLCO2A1, SLCO2B1, SLFN11, SMC2, SMC4, SMIM3, SMO, SNAI1, SNRPB, SOAT1, SOCS3, SOCS6, SOX17, SOX18, SOX7, SPAAR, SPAG5, SPHK1, SPI1, SPRY2, SPRY4, SPSB1, SQOR, SRARP, SRF, SRGAP2, SRGAP2B, SRGN, SRPX, SRSF7, ST6GAL1, ST8SIA4, STAB1, STARD8, STAT5A, STAT6, STC1, STC2, STEAP3, STIL, STING1, STK10, STMN1, STOM, STX3, STXBP2, SURF4, SUSD3, SUSD6, SUV39H1, SVIL, SYDE1, SYK, SYNE2, TACC1, TACC3, TAF8, TAL1, TAMALIN, TAP1, TBX3, TBXAS1, TCF19, TCF7L1, TCIM, TCIRG1, TDP1, TEAD2, TEAD3, TEK, TFEC, TFPI, TFRC, TGFB1, TGFBI, TGFBR1, TGFBR2, TGIF1, TGM2, THBD, THBS1, THEMIS2, THSD1, TICRR, TIE1, TIFA, TIMELESS, TIMP1, TIMP3, TINAGL1, TIPARP, TIPIN, TK1, TLN1, TLR2, TLR3, TLR5, TM4SF1, TM4SF18, TM9SF1, TMBIM1, TMC8, TMCO4, TMEM100, TMEM109, TMEM119, TMEM176A, TMEM255B, TMEM35B, TMEM43, TMEM86A, TMEM88, TMIGD3, TMPRSS3, TNC, TNFAIP1, TNFAIP2, TNFAIP3, TNFAIP8, TNFRSF10B, TNFRSF10D, TNFRSF12A, TNFRSF1A, TNFRSF1B, TNFRSF6B, TNFSF13B, TNFSF9, TNIP1, TNIP2, TNXB, TOB1, TOP2A, TOR4A, TP53I13, TPP1, TPST1, TPST2, TPX2, TRAF3IP2, TRAF4, TREM2, TRIB1, TRIM22, TRIM38, TRIM47, TRIP10, TRIP13, TRIP6, TROAP, TRPM4, TSC22D1, TSC22D2, TSC22D3, TSEN34, TSPO, TTF2, TUBA1C, TUBB6, TULP3, TUT1, TXNIP, TXNL4B, TYMP, TYMS, TYROBP, UBALD2, UBC, UBE2C, UBE2L6, UBE2T, UBTD1, UCP2, UFD1, UGCG, UHRF1, UNC93B1, UNG, UPP1, USP2, USP36, VAMP5, VAMP8, VASN, VASP, VAV1, VCAM1, VCL, VEGFA, VEGFC, VENTX, VIM, VMP1, VPS37B, VSIG4, VSIR, VWA5A, VWF, WAS, WBP1L, WDFY4, WDHD1, WDR62, WDR76, WHR1, WRAP53, WTAP, XAF1, YTHDF1, ZBTB21, ZBTB33, ZC3H12A, ZC3HAV1, ZC4H2, ZFHX3, ZFP36, ZFP36L1, ZFP36L2, ZMAT5, ZMYND15, ZNF217, ZNF366, ZNF367, ZNF394, ZNF395, ZNF436, ZNF502, ZNF564, ZNF763, ZNF844, ZWILCH, ZWINT, ZYX

Column: 13024_2021_507_MOESM2_ESM.xlsx-Table_S10-Unnamed_3
Genes (1416): A2M, A4GALT, ABCA9, ABCB1, ABCC4, ABCG2, ABHD15, ABHD4, ABI3, ABLIM3, ACER2, ACKR1, ACOT9, ACSL5, ACTA1, ACTA2, ACTC1, ACTG2, ACVRL1, ACY3, ADA2, ADAM28, ADAM8, ADAMTS1, ADAMTS2, ADAMTS9, ADAMTSL4, ADAP2, ADCY4, ADCY7, ADGRD1, ADGRE2, ADGRF5, ADGRG6, ADGRL4, ADH1B, ADM, ADORA3, ADPGK, ADPRH, ADPRM, ADRB2, AEBP1, AFAP1L1, AGER, AIF1, AJUBA, AKAP7, ALOX5, ALOX5AP, ALPL, ANGPT2, ANGPTL4, ANKLE2, ANKRD18B, ANKRD37, ANO1, ANO2, ANO6, ANPEP, ANXA2, ANXA3, AOAH, AOC3, AOX1, APBB1IP, APLNR, APOBEC3C, APOBEC3G, APOBR, APOC2, APOL1, APOL3, APOL4, APOL6, APOLD1, AQP1, ARAP3, ARHGAP15, ARHGAP18, ARHGAP25, ARHGAP27, ARHGAP29, ARHGAP30, ARHGAP4, ARHGAP42, ARHGAP45, ARHGAP9, ARHGDIB, ARHGEF15, ARID3A, ARID5A, ARPC1B, ARRDC3, ARSL, ASAP3, ASB8, ASXL1, ATF5, ATG16L2, ATOH8, ATP10A, ATP2A3, ATP6V0E1, ATP8B4, B2M, B3GALNT2, B3GNT5, B4GALT1, BACE2, BAX, BCAM, BCL2L13, BCL3, BCL6, BCL6B, BGN, BHLHE40, BIN2, BIN3, BIRC3, BLNK, BMF, BMP6, BMS1, BRI3, BST2, BTG2, BTK, BTN2A2, BTN3A1, BTN3A2, BTN3A3, BZW1, BZW2, C11orf96, C15orf40, C17orf100, C1QA, C1QB, C1QC, C1QTNF1, C1R, C1RL, C1S, C1orf162, C2, C2CD2, C3, C3AR1, C4A, C4B, C5AR1, C5AR2, C6orf47, C7, CA4, CALD1, CALHM5, CALML4, CAPG, CARD10, CARD11, CARD6, CARD8, CARD9, CASP1, CASP10, CASP3, CASP4, CASQ2, CAVIN2, CAVIN3, CCDC68, CCDC69, CCDC80, CCDC88B, CCL2, CCM2L, CCN1, CCND1, CCNL1, CCR1, CD14, CD163, CD248, CD300A, CD320, CD34, CD37, CD4, CD40, CD44, CD53, CD58, CD59, CD63, CD68, CD74, CD84, CD86, CD93, CD99, CDA, CDH5, CDH6, CDK2, CDK4, CDKN1A, CEBPA, CEBPB, CEBPD, CFB, CFH, CFI, CH25H, CHCHD3, CHI3L1, CHI3L2, CHSY1, CIITA, CKM, CLCN5, CLDN5, CLEC14A, CLEC1A, CLEC2B, CLEC2D, CLEC7A, CLEC9A, CLIC1, CLIC2, CLIC5, CMKLR1, CMPK2, CMTM3, CMTM6, CMTM7, CMTM8, CNBP, CNIH4, CNN1, CNOT8, CNPY3, COBLL1, COL14A1, COL15A1, COL18A1, COL1A1, COL1A2, COL3A1, COL4A1, COL4A2, COL4A3, COL4A4, COL8A2, COLEC12, COLGALT1, COXFA4L2, CP, CPED1, CPT1A, CPVL, CRADD, CREG1, CREM, CRIM1, CRISPLD2, CSF1, CSF1R, CSF2RA, CSF2RB, CSF3R, CSK, CSRNP1, CSTB, CTNNAL1, CTSC, CTSL, CTSS, CTSZ, CX3CR1, CXCL1, CXCL16, CXCL2, CXCL8, CXCR4, CXXC5, CYB5R5, CYBA, CYBB, CYBC1, CYFIP1, CYP1B1, CYSLTR2, CYTH3, CYTH4, CYYR1, DAB2, DACT2, DAD1, DCAF12, DCHS1, DCN, DCUN1D3, DDB2, DDIT4, DDX19B, DDX50, DDX60, DDX60L, DEF6, DEGS2, DELE1, DENND10, DENND1C, DENND3, DEPP1, DES, DHRSX, DHX32, DHX58, DIABLO, DKC1, DLL4, DNAJC2, DNAJC28, DOCK11, DOCK2, DOCK6, DOCK8, DOK1, DRAM1, DSC2, DSE, DTX3L, DUSP1, DUSP12, DYNLT1, EAF1, EBF1, ECE1, ECI2, ECM1, ECSCR, EDA2R, EDEM2, EDN1, EDN3, EDNRA, EGR1, EGR2, EHBP1L1, EHD2, EHD4, EIF2S3, EIF3M, EIF4A1, EIF4A3, EIF4EBP1, EIF4H, ELF4, ELK3, ELL, ELOVL7, EMCN, EMILIN2, EML4, EMP1, EMP2, EMP3, ENG, ENO3, ENPEP, ENTPD1, EOGT, EPAS1, EPHA2, EPHA3, EPHB4, EPOR, EPS8, EPS8L2, EPSTI1, ERAP2, ERG, ESAM, ESYT2, ETF1, ETS1, ETS2, ETV5, ETV6, EVA1B, EVI2B, EZH2, F11R, F13A1, FABP5, FAM110D, FAM111A, FAM133A, FAM20C, FAM229A, FAM89A, FBLIM1, FBXO9, FCER1G, FCGBP, FCGR1A, FCGR2A, FCGR3A, FCGRT, FEM1C, FERMT3, FES, FGD2, FGD3, FGD5, FGL2, FGR, FHL5, FHOD1, FILIP1L, FKBP5, FLI1, FLNA, FLT1, FLT3LG, FLVCR2, FMNL3, FMOD, FN1, FN3KRP, FNDC3B, FOLR2, FOS, FOSB, FOSL1, FOSL2, FOXC1, FOXF1, FOXF2, FOXQ1, FOXS1, FPR1, FRMD3, FRZB, FUOM, FXYD5, FYB1, FZD4, FZD6, GAA, GAB3, GABRE, GADD45A, GADD45B, GADD45G, GAL3ST4, GALNT2, GATA2, GBGT1, GBP1, GBP2, GBP3, GBP4, GCH1, GCLM, GCNA, GEM, GEMIN2, GFAP, GGT5, GIMAP1, GIMAP2, GIMAP4, GIMAP5, GIMAP6, GIMAP7, GIMAP8, GIPC3, GJA4, GJA5, GJC1, GK, GLIPR1, GLIS2, GLMP, GMFG, GMIP, GNA15, GNAI3, GNB4, GNG11, GNG5, GNL2, GNL3, GNLY, GPAT4, GPATCH4, GPCPD1, GPD1L, GPER1, GPKOW, GPNMB, GPR183, GPR34, GPR4, GPR85, GPSM3, GPX1, GRN, GSDMD, GTF2IRD1, GTPBP2, GTPBP4, GYPC, H2BC18, HACD4, HAMP, HAPLN3, HAVCR2, HBA1, HBA2, HBB, HBD, HCK, HCLS1, HDAC7, HDX, HEBP2, HEG1, HELZ2, HERC5, HERC6, HES1, HEXB, HEYL, HGF, HHEX, HIF1A, HIGD1B, HILPDA, HK2, HMGN4, HMOX1, HNRNPAB, HPSE, HRC, HRCT1, HSD3B7, HSPA12B, HSPB7, HSPG2, HVCN1, HYAL1, HYAL2, ICAM1, ICAM2, ID1, ID3, IER2, IER3, IFFO2, IFI16, IFI27, IFI30, IFI35, IFI44, IFI44L, IFI6, IFIH1, IFIT1, IFIT2, IFIT3, IFIT5, IFITM1, IFITM2, IFITM3, IFNAR2, IFRD2, IGF2, IGFBP3, IGFBP4, IGFBP7, IGFLR1, IGSF6, IKBIP, IKBKB, IKBKE, IKZF1, IL10RA, IL13RA1, IL15RA, IL16, IL17RA, IL18, IL18BP, IL18R1, IL1B, IL1R1, IL32, IL33R, IL3RA, IL4R, IL6R, ILF2, ING1, ING4, INKA1, INPP5D, IPO4, IQGAP2, IRAK3, IRF1, IRF5, IRF7, IRF8, IRF9, ISG15, ITGA1, ITGA10, ITGA11, ITGA5, ITGAL, ITGAM, ITGAX, ITGB2, ITGB4, ITIH2, ITIH5, ITM2A, ITPKC, ITPR3, ITPRIP, ITPRIPL2, JAG1, JAK1, JCAD, JPH2, JUN, JUNB, KANK2, KANK3, KAT14, KCNE3, KCNE4, KCNJ5, KCNJ8, KCNMB1, KCNQ1, KCNS3, KCTD10, KDM6B, KIAA0040, KIF26A, KIRREL1, KLF11, KLF2, KLF4, KLF6, KLF9, KLHL41, KLHL6, KPNB1, KRT1, KRT10, KRT5, LACTB, LAIR1, LAMA5, LAMB2, LAMC1, LAMC3, LAP3, LAPTM5, LAT2, LBH, LCP1, LCP2, LDAH, LDLR, LEF1, LEO1, LEPR, LGALS1, LGALS3, LGALS9, LGMN, LHFPL2, LILRA2, LILRB1, LILRB4, LIMK2, LIMS1, LIMS2, LMNB1, LMO2, LOXL2, LOXL3, LPAR2, LPAR5, LPAR6, LPCAT2, LPCAT3, LPIN3, LPP, LPXN, LRCH1, LRP10, LRRC17, LRRC32, LRRC42, LRRC59, LRRK1, LSG1, LSMEM1, LSP1, LSR, LST1, LTBP2, LTBR, LTF, LUM, LY75, LY86, LYL1, LYN, LYSMD1, LYVE1, MAD2L2, MAF, MAFB, MAFF, MAN2B1, MAOA, MAP2K3, MAP3K14, MAP3K6, MAP3K8, MAP4K1, MAPK1IP1L, MAPKAPK2, MARCHF3, MARK3, MARVELD2, MATN3, MB, MCL1, MECOM, METRNL, MFAP4, MFNG, MFSD2A, MGAT1, MGP, MGST2, MICALL2, MIDEAS, MIDN, MILR1, MLKL, MMP14, MMP2, MMRN2, MNDA, MOB1A, MOB3C, MOV10, MPEG1, MPZL2, MR1, MRC1, MRC2, MRPL39, MS4A14, MS4A4A, MS4A6A, MS4A7, MSN, MSR1, MSRB3, MT1E, MT1F, MT1G, MT1M, MT1X, MT2A, MTA2, MTHFD2, MUSTN1, MVP, MX1, MX2, MXRA5, MYC, MYCT1, MYD88, MYH11, MYH7, MYH9, MYL12A, MYL9, MYLK2, MYO1B, MYO1C, MYO1F, MYO7A, MYOF, MYZAP, NABP1, NAGA, NAGK, NAMPT, NAV2, NAV3, NBEAL2, NCF2, NCF4, NCKAP1L, NDST2, NEB, NECTIN2, NEDD4, NEDD9, NES, NET1, NEXN, NFAM1, NFATC1, NFATC2, NFIL3, NFKB2, NFKBIA, NFKBID, NFKBIZ, NIBAN1, NIBAN2, NID1, NID2, NIFK, NINJ1, NIPA2, NLRC5, NLRP3, NMB, NMI, NOA1, NOD1, NOL10, NOLC1, NONO, NOP2, NOP58, NOS3, NOSTRIN, NOTCH3, NOTCH4, NPR1, NR4A1, NR4A2, NRARP, NRF1, NRM, NRROS, NT5C3A, NUP205, NUP85, NUP98, NUPR1, NXN, NXT1, OAS1, OAS2, OAS3, OCLN, OGN, OLFML1, OLFML2A, OLFML3, OLR1, OMD, ORAI1, OS9, OSCAR, OSER1, OSGIN1, OSMR, OTULINL, P2RX4, P2RY12, P2RY13, P2RY14, P3H2, PAG1, PALD1, PALM2AKAP2, PALMD, PAPSS2, PAQR5, PARP10, PARP12, PARP14, PARP9, PARVG, PATL1, PBDC1, PCDH18, PCED1B, PCK1, PCOLCE, PCTP, PDE4C, PDE5A, PDE7B, PDGFRB, PDK1, PDLIM1, PDLIM2, PDLIM4, PDPN, PEAR1, PECAM1, PER1, PERP, PFKFB3, PFN1, PGF, PGGHG, PGM2, PGM5, PGR, PHF13, PHLDB2, PI15, PIEZO1, PIGH, PIK3AP1, PIK3R3, PIK3R5, PIK3R6, PIM1, PIM3, PIRT, PKN3, PLA1A, PLA2G4A, PLA2R1, PLAA, PLAT, PLAUR, PLBD1, PLCB2, PLCG2, PLD2, PLD4, PLEK, PLEKHG1, PLEKHG2, PLEKHH3, PLIN2, PLK3, PLP2, PLSCR1, PLXDC1, PMAIP1, PML, PNP, PODN, PODXL, POFUT4, POLD4, PPIC, PPP1R18, PPP1R3B, PPP3CC, PPRC1, PRAM1, PRDM1, PRELP, PRICKLE3, PRKCH, PRMT5, PRMT6, PROCR, PROM1, PROS1, PRPF4, PRSS23, PRX, PRXL2C, PSMA3, PSMA6, PSMB8, PSMB9, PSMC1, PSMC2, PSMC6, PSMD11, PSMD14, PSMD6, PSMD7, PSME1, PSME2, PTAFR, PTBP1, PTGDR2, PTGS1, PTGS2, PTH1R, PTP4A3, PTPN6, PTPRB, PTPRC, PTPRM, PTTG1IP, PXDC1, PXMP4, PXN, PYCARD, PYGL, RAB13, RAB20, RAB27A, RAB32, RAB3IL1, RAB8A, RAC2, RAMP2, RAMP3, RASAL3, RASIP1, RASL12, RASSF1, RASSF3, RBKS, RBM47, RBMS1, RBMS2, RBPMS, RBPMS2, RCN1, RCN3, RCSD1, RDH10, REEP4, RELA, RELB, RELL1, RELT, RERGL, RGL1, RGL3, RGS1, RGS10, RGS16, RGS19, RHBDF2, RHOC, RHOJ, RIGI, RILPL2, RIN3, RINL, RIPK1, RIPK2, RNASE6, RNASET2, RNF122, RNF135, RNF144B, RNF149, RNF152, RNF166, RNF4, ROBO4, RPGR, RPH3AL, RPL22L1, RPN2, RPS6KA1, RRAGC, RRAS, RRS1, RSAD2, RTCB, RUBCNL, RUNX1, RUNX2, RUNX3, S100A10, S100A11, S100A16, S100A4, S100A6, S100A8, S100A9, S1PR1, S1PR3, SAMD11, SAMD9, SAMD9L, SAMHD1, SAMSN1, SASH3, SAT1, SBNO2, SCARF1, SCIN, SEC11C, SEC13, SEC24D, SELENOK, SELL, SELPLG, SEMA3F, SEMA3G, SERPINA1, SERPINA3, SERPINA5, SERPINB1, SERPINB8, SERPINB9, SERPINE1, SERPING1, SERTAD1, SERTAD3, SF3A1, SF3A3, SFMBT2, SGF29, SH2B3, SH3TC1, SHC1, SHE, SIGLEC1, SIGLEC10, SIGLEC8, SINHCAF, SIPA1, SIRPB2, SLA, SLC10A3, SLC11A1, SLC12A7, SLC14A1, SLC15A3, SLC16A1, SLC16A3, SLC16A4, SLC16A6, SLC17A9, SLC19A1, SLC19A3, SLC1A5, SLC1A7, SLC25A37, SLC26A2, SLC2A1, SLC2A3, SLC2A5, SLC30A1, SLC30A10, SLC31A1, SLC37A2, SLC38A11, SLC38A5, SLC39A1, SLC39A10, SLC39A14, SLC39A7, SLC39A8, SLC40A1, SLC43A3, SLC49A3, SLC52A3, SLC5A6, SLC6A12, SLC6A13, SLC6A6, SLC7A5, SLC7A7, SLC8B1, SLCO2A1, SLCO2B1, SLCO4A1, SLFN11, SLFN13, SMAD6, SMIM3, SMOC2, SMTN, SNRK, SNRPB, SNTB2, SOAT1, SOCS3, SOCS6, SOD2, SOX17, SOX18, SOX7, SP100, SP110, SP140L, SPAAR, SPHK1, SPI1, SPN, SPRY4, SQOR, SRARP, SRGAP1, SRGAP2, SRGAP2B, SRGN, SRPX, ST6GAL1, ST6GALNAC1, ST8SIA4, STAB1, STARD4, STARD8, STAT1, STAT3, STAT5A, STAT6, STC1, STEAP3, STING1, STK10, STOM, STXBP2, SULT1B1, SUSD2, SUSD3, SUSD6, SVIL, SYDE1, SYK, SYNE2, SYTL3, TACC1, TAGLN, TAGLN2, TAL1, TAMALIN, TAP1, TAP2, TAPBPL, TBC1D4, TBX18, TBX19, TBX2, TBX3, TBXAS1, TCIRG1, TCN2, TDRD10, TEAD2, TEAD3, TEAD4, TEK, TES, TFEC, TFPI, TGFB1, TGFB1I1, TGFBI, TGFBR1, TGFBR2, TGIF1, TGIF2, TGM2, THBD, THBS1, THEMIS2, THOC6, THSD1, THSD4, TICAM2, TIE1, TIGAR, TIMP1, TIMP3, TINAGL1, TINF2, TLCD2, TLR10, TLR2, TLR3, TLR5, TLR6, TLR7, TM4SF1, TM4SF18, TMBIM1, TMC4, TMC8, TMEM109, TMEM119, TMEM150A, TMEM204, TMEM243, TMEM35B, TMEM86A, TMEM87B, TMEM88, TMIGD3, TMOD3, TNC, TNFAIP1, TNFAIP3, TNFAIP8, TNFRSF10D, TNFRSF12A, TNFRSF13C, TNFRSF1A, TNFRSF1B, TNFRSF6B, TNFSF10, TNFSF13B, TNFSF9, TNIP1, TNIP2, TNXB, TOR4A, TOX4, TP53, TP53I13, TPK1, TPM1, TPST1, TPST2, TRAF3IP2, TRAM2, TREM2, TRIB2, TRIM21, TRIM22, TRIM38, TRIM47, TRIM5, TRIP10, TRPC3, TRPC4, TRPM4, TRPV2, TSC22D3, TSPAN14, TSPAN4, TSPAN9, TTC38, TTN, TUBA1C, TUBB6, TUT1, TXNL4B, TXNRD1, TYROBP, UBA7, UBAP1, UBTD1, UCP2, UCP3, UNC93B1, USHBP1, USP18, UTP18, UTP3, VAMP5, VAMP8, VANGL1, VASN, VASP, VAV1, VCAM1, VCL, VEGFA, VEGFC, VENTX, VMP1, VSIG4, VWF, WAS, WBP1L, WDFY4, WDR55, WIPI1, WTAP, WWTR1, XAF1, XRCC6, YBX3, YTHDF1, ZBTB16, ZC3H12A, ZC4H2, ZFHX3, ZFP36, ZFP36L2, ZIC3, ZMIZ1, ZMYND15, ZNF217, ZNF331, ZNF366, ZNF394, ZNF425, ZNF548, ZNF618, ZNF622, ZNF77, ZNFX1, ZUP1
